Paper: PMC6616448
Source: Rummagene, which extracts columns of genes from supplementary tables. Genes are given as human symbols even where the study used another organism, and not in the table's order.

Column: 41598_2019_Article_46389.nxml--TaqMan_Probes_Applied_Biosystems
Caption: ZIKV Fortaleza and YFV (MOI = 5) were collected in RLT buffer at 0, **1**  Primers used for the studyGeneIFNB1IFIT-1NLRP3TNFαIL-29SOCS1SOCS3MX1IDT PrimersIL-23AIL6IFNLR1IL10RBFCGR1CFCGR2BFCGR3AHSPG2ICAM1MRCD209TIM1AXLTYRO3LGALS3GAPDHCLDN1CLDN6CLDN9
Genes (24): NR3C2, HSPG2, SOCS1, IFNLR1, LGALS3, IL10RB, MX1, CLDN9, IFNL1, GAPDH, CLDN1, CLDN6, IFNB1, IL6, FCGR2B, ICAM1, AXL, IL23A, TYRO3, NLRP3, FCGR3A, CD209, SOCS3, IFIT1
